Paper: PMC4482623 (part 8 of 41)
Source: Rummagene, which extracts columns of genes from supplementary tables. Genes are given as human symbols even where the study used another organism, and not in the table's order.

Column: pone.0130743.s008.xls-Top_15-Unnamed_15
Genes (949): ABL1 ACAA2 ACTB ACTG1 ACTL6A ACTL6B ACTR10 ACTR1A ACTR1B ACVR1 AEBP2 AGFG1 AGFG2 AGO2 AHI1 AKT1 AKT2 ALX4 AMOT ANAPC1 ANAPC10 ANAPC13 ANAPC16 ANAPC2 ANAPC4 ANAPC5 ANAPC7 ANKRD1 APC APRT AQR ARAP1 ARC ARHGEF15 ARHGEF7 ARID1A ARID1B ARID2 ARID3B ARPC5L ASCL1 ASCL3 ASF1A ASH2L ASXL1 ATG16L1 ATM ATP2B2 AURKB AXIN1 BACH1 BAG2 BAZ1A BAZ1B BBS4 BCAS1 BCL10 BCL7A BCL7B BICRA BIRC2 BIRC3 BLM BLOC1S3 BLOC1S4 BMAL1 BMI1 BMPR1B BRAP BRD8 BRD9 BRMS1 BRSK1 BTBD10 BUB1 BUB1B CABIN1 CALM1 CALM2 CAMK2A CAMK2B CAMK2D CAMKV CAND1 CAPN2 CAPN3 CAPZA1 CAPZA2 CASP8 CAV1 CBFB CBL CBLB CBX2 CBX3 CBX7 CBX8 CBY1 CCDC12 CCDC88A CCNA2 CCNC CCND1 CCND2 CCNG1 CCNT1 CCT2 CCT5 CCT6A CCT7 CD2AP CD40 CDC16 CDC20 CDC23 CDC26 CDC27 CDC5L CDC73 CDCA5 CDH17 CDH2 CDK1 CDK2 CDK4 CDK5 CDK9 CDKN1A CDKN1B CEP290 CGN CHD1 CHD4 CHORDC1 CHUK CISH CLOCK CNP COL3A1 COLGALT1 COPA COPG1 COPS2 COPS3 COPS4 COPS5 COPS6 COPS7A COPS7B COPS8 COPZ1 CPEB3 CPNE1 CPNE4 CREBBP CRK CRKL CRNKL1 CRY1 CRY2 CSF1R CSNK1E CTBP1 CTBP2 CTCF CTNNA1 CTNNB1 CTNNBIP1 CTNND1 CUL1 CUL2 CUL3 CUL4A CUL4B CUL5 CUL7 CWC15 CXXC5 CYLD DAB2 DAG1 DCAF6 DCAF8 DCD DCTN1 DCTN2 DCTN3 DCTN4 DCTN5 DCTN6 DDA1 DDB1 DDX18 DDX21 DDX27 DDX42 DDX5 DERL1 DHX15 DHX9 DICER1 DKC1 DLG1 DLG2 DLG3 DLG4 DLGAP1 DLL1 DLX1 DMAP1 DMD DNAAF4 DNAJB11 DNAJC10 DNAJC5 DNMT1 DNMT3A DNMT3B DNMT3L DOCK7 DOK1 DOK2 DOK3 DPF2 DSN1 DTL DUSP1 DUSP3 DVL1 DVL2 DVL3 DYNC1H1 DYNC1I2 DYNC1LI1 DYNC1LI2 DYNLL1 DYNLL2 DYNLRB1 DYNLT3 E2F6 EED EEF1A2 EFTUD2 EGFR EHMT1 EHMT2 EID1 EIF3A EIF3B EIF3D EIF3H EIF3I EIF4ENIF1 EIF6 ELOB ELOC EP300 EP400 EPC1 EPHB2 EPN2 EPS15 EPS15L1 EPS8 ERBB2 ERC1 ERCC6L ERH ESRRB EYA1 EZH1 EZH2 FABP3 FANCI FBL FBXO15 FBXO32 FBXO34 FBXO5 FBXW2 FBXW4 FBXW5 FBXW8 FOS FOSB FOXO3 FOXP3 GABRA1 GATA1 GATA4 GATAD2A GATAD2B GBP2 GHR GON4L GPS1 GRB2 GRHL2 GRIA1 GRIA2 GRIA3 GRIN1 GRIN2A GRIN2B GRIN2C GRK2 GRM1 GSK3B GTF2B H2AC20 H3-4 HAND2 HAUS1 HAUS2 HAUS3 HAUS4 HAUS6 HAUS7 HAUS8 HDAC1 HDAC2 HDAC3 HDGFL3 HELLS HERPUD1 HNRNPU HOMER1 HSP90AA1 HSP90AB1 HSPA1B HSPA5 HSPA8 HSPA9 HSPD1 HTT HYOU1 IFNGR1 IFT27 IFT88 IGF2BP1 IKBKB IKBKG IKZF1 IKZF3 IL17RA IL1R1 IL1RAP IL6ST ILF3 ILK INA ING3 INPP5D INPP5E INTS1 INVS IPO9 IQCB1 IRAK1 IRAK4 IRF5 IRS2 ISL2 ITCH ITGA6 ITGB1 ITGB1BP2 ITPR1 ITSN1 ITSN2 JAK2 JARID2 JMJD1C JUN KAT2A KAT7 KATNA1 KATNB1 KCNC1 KDM2B KDM5B KEAP1 KIF20A KIF3B KIF5A KIF5B KIFAP3 KIT KLF13 KLF5 KLHL17 KMT2A KNL1 KPNA2 KPNB1 KRT1 KRT10 KRT13 KRT14 KRT15 KRT16 KRT17 KRT2 KRT33B KRT5 KRT6A KRT73 KRT76 KRT9 KSR1 L1TD1 L3MBTL2 LAMA1 LATS1 LBR LCK LDB1 LDB2 LEF1 LEO1 LHX9 LIMS1 LIN7C LMNA LMX1B LRP1 LRP5 LRRK1 MAD1L1 MAD2L1 MALT1 MAP2K1 MAP3K1 MAP3K7 MAP6 MAPK1 MAPK13 MARK1 MARK2 MARK3 MBD2 MBD3 MBIP MBP MBTD1 MDC1 MDM2 MDM4 MED23 MGA MIS12 MKNK2 MKS1 MLST8 MNT MOG MORC3 MORF4L1 MOV10 MPDZ MPP7 MRPL12 MRPL43 MRPL47 MRPS22 MRPS26 MRPS7 MS4A2 MSH2 MTA1 MTA2 MTA3 MTCL2 MTF2 MTHFD1L MTMR1 MTOR MUC1 MYBBP1A MYD88 MYL12A MYO15A MYO5A MYOD1 MYSM1 MZT1 MZT2A MZT2B N4BP3 NACC1 NAGLU NANOG NBR1 NCOA3 NCOR1 NCSTN NDC80 NDEL1 NDFIP1 NDN NEDD4 NEFL NEK10 NEK9 NEURL2 NFATC1 NFE2 NFE2L2 NFKB2 NFKBIB NGFR NHP2 NIP7 NKX3-2 NLRX1 NOD1 NOL6 NONO NOP10 NOP58 NOS1 NPHP1 NPHP4 NPLOC4 NPM1 NR0B1 NR3C2 NSD2 NSL1 NTRK1 NTRK2 NUB1 NUCLEOLIN NUDT5 NUF2 NUMA1 NUP107 NUP133 NUP155 NUP160 NUP188 NUP214 NUP85 NUP88 NUP98 NUSAP1 NVL OGT ORC1 ORC3 ORC5 PABPC1 PABPC4 PACS1 PAF1 PAFAH1B1 PALS1 PARD6A PARP1 PARP2 PARVA PATJ PAX3 PAXBP1 PBRM1 PBX1 PCGF1 PCGF2 PCGF5 PCGF6 PCLO PCNA PDE1A PDE1B PDIA2 PDS5A PDS5B PELI2 PER1 PER2 PER3 PEX6 PHB2 PHC1 PHC2 PHF12 PHF20 PHF5A PI4KA PIAS1 PIGR PIK3AP1 PIK3R1 PITX1 PKLR PLCB1 PLCB4 PLEK PLK1 PLRG1 PNO1 POLR1B POLR1E POLR2A POU2F1 POU5F1 PPARA PPARG PPIE PPIG PPP1CC PPP1R10 PPP2CA PPP2CB PPP2R1A PPP2R2A PPP2R3A PPP2R5C PPP2R5E PPP3CA PPP3CB PRKAA1 PRKACB PRKAG1 PRKAR2B PRKN PRLR PRNP PROP1 PRPF19 PRPF8 PSEN1 PSEN2 PSMA2 PSMB4 PSMD10 PSMD12 PSMD4 PTCD3 PTMA PTPN11 PTPN6 PTPRC PTPRQ PURA PXN PYGM PYGO1 PZP RAB38 RAD21 RAD23B RAE1 RAF1 RANBP2 RANGAP1 RARA RASD2 RASGRF1 RB1 RBBP4 RBBP5 RBBP7 RBCK1 RBM14 RBX1 RELA RELB REST REV1 RFC4 RFC5 RIF1 RIMS3 RING1 RIPK1 RIT1 RMDN3 RMI1 RMI2 RNF11 RNF170 RNF2 RNF31 ROGDI RPGRIP1L RPH3A RPL13A RPL22 RPL23A RPL27 RPL28 RPL4 RPL5 RPL7 RPS5 RPS6KA3 RPTOR RRP1B RSAD2 RTKN RTKN2 RUNX1 RUVBL1 RUVBL2 RXRA RYBP S1PR1 SACK1D SALL1 SALL3 SALL4 SAP18 SART1 SBF1 SCAF11 SCMH1 SCNN1B SEC22B SENP6 SET SETX SF3A1 SF3B1 SFPQ SFRP1 SFRP2 SFTPC SGCA SGCB SGCD SGO2 SGTA SH3BP1 SH3KBP1 SHANK1 SHANK2 SHC1 SHC2 SHC3 SIAH2 SIN3A SIN3B SIRT1 SIRT2 SIX1 SKP1 SLA2 SMAD1 SMAD2 SMAD3 SMAD4 SMAD5 SMAD9 SMARCA2 SMARCA4 SMARCA5 SMARCB1 SMARCC1 SMARCC2 SMARCD1 SMARCD2 SMARCD3 SMARCE1 SMC1A SMC1B SMC3 SMURF1 SMURF2 SNAP25 SNAPC5 SNCA SNRNP200 SNRNP40 SNRPD1 SNRPD3 SNRPE SNRPF SNRPG SNU13 SNW1 SOCS1 SOCS2 SOCS4 SOD1 SOS1 SOX2 SP1 SP3 SPAG5 SPATA24 SPC24 SPC25 SPRY1 SPRY2 SPRY3 SPRY4 SQSTM1 SRC SRCIN1 SRSF10 SRSF3 SS18 SS18L1 SSBP2 SSBP3 SSRP1 STAG1 STAG2 STAT3 STAT5A STAT5B STK38 STUB1 STX1A STX6 STX7 SUDS3 SUFU SUMO1 SUN2 SUPT16H SUPT5H SUZ12 SYF2 SYK SYN1 SYNCRIP SYNE2 SYNJ1 TAF10 TAF1A TAF1B TAF1C TAF6 TAF9 TANC2 TAX1BP1 TBCD TBP TBX5 TCF12 TCF3 TCF4 TCP1 TEAD2 TEAD3 TET1 TEX10 TFCP2 TFCP2L1 TFDP1 TFG TGFBR1 TGM1 TICAM1 TLE1 TLE4 TLE5 TLR4 TNFAIP3 TOMM20 TOP3A TOX4 TP53 TPD52L2 TRA2B TRAF2 TRAF3 TRAF3IP2 TRAF6 TRIM24 TRIM28 TRIM35 TRIM55 TRIM71 TRRAP TTK TTN TUBA1A TUBB TUBB4B TUBG1 TUBGCP2 TUBGCP3 TUBGCP4 TUBGCP5 TUBGCP6 UBC UBE2I UBE2N UBE4B UBQLN1 UFD1 UHRF1 ULK1 URB1 USP16 USP2 USP48 USP8 USP9X VAMP2 VANGL1 VAT1 VCP VIM VPS16 VPS18 VPS26A VPS26B VPS29 VPS35 VPS39 VPS41 VRK3 WAPL WDR1 WDR18 WDR37 WDR43 WDR5 WNT1 WWP2 WWTR1 XAB2 XIAP XPC XRN2 YAF2 YAP1 YBX1 YEATS4 YWHAB YWHAE YWHAG YWHAH YWHAZ YY1 ZAP70 ZBTB16 ZBTB2 ZBTB43 ZFP42 ZFPM1 ZNF10 ZNF219 ZNF431 ZWINT

Column: pone.0130743.s008.xls-Top_15-Unnamed_16
Genes (975): AARS1 AATF ABCE1 ABCF2 ABT1 ACACA ACLY ACP1 ACTB ACTR10 ACTR1A ACTR2 ACTR3 ADRM1 ADSL AGFG1 AHSA1 AIMP1 ALDH18A1 ALG2 AMFR ANAPC1 ANAPC10 ANAPC11 ANAPC13 ANAPC2 ANAPC4 ANAPC5 ANAPC7 ANP32B ANP32E AP1B1 AP1G1 AP1M1 AP2A2 AP2M1 AP3B1 AP3D1 APEX1 APRT AQR ARCN1 ARHGAP1 ARID2 ARL2 ARPC1A ARPC2 ARPC3 ARPC4 ASCC3 ASF1A ASNS ATAD3A ATF7IP ATG12 ATG3 ATG5 ATG7 ATIC ATM ATP5F1A ATP5F1B ATP5F1C ATP5F1D ATP5PO ATP6V0A1 ATP6V0C ATP6V0D1 ATP6V1A ATP6V1B2 ATP6V1C1 ATP6V1H ATR ATRX ATXN3 BAZ1A BAZ1B BCAS2 BECN1 BICDL1 BLM BOP1 BRAP BRIX1 BUB1 BYSL C1QBP CACYBP CAD CAND1 CAPZA1 CAPZB CCDC12 CCNC CCNH CCT2 CCT3 CCT4 CCT5 CCT6A CCT7 CCT8 CD2BP2 CDC16 CDC20 CDC23 CDC27 CDC37 CDC40 CDC45 CDC5L CDC6 CDC73 CDIPT CDK7 CEBPZ CEP76 CETN2 CFL1 CFTR CHAF1B CHD1 CHMP4B CHMP5 CHORDC1 CKAP5 CLIP1 CLP1 CLPP CLPX CLTC CLYBL CNOT1 CNOT3 CNOT7 CNOT9 COP1 COPA COPB1 COPB2 COPE COPS2 COPS3 COPS4 COPS5 COPS6 COPS7A COPS7B COPS8 COPZ1 COQ4 COTL1 COX15 CPSF1 CPSF2 CPSF3 CRNKL1 CRY2 CS CSDE1 CSE1L CSNK2A1 CSNK2B CSTF3 CTCF CTNNBL1 CTPS1 CTR9 CTU1 CUBN CUL1 CUL2 CUL3 CUL4A CUL4B CWC15 CWC22 CYC1 DAP3 DARS1 DCAF1 DCAF13 DCAF6 DCAF7 DCAF8 DCAKD DCTN1 DCTN2 DCTN3 DCTN4 DCTN5 DCTN6 DDA1 DDB1 DDOST DDX1 DDX10 DDX17 DDX18 DDX23 DDX27 DDX39B DDX42 DDX46 DDX47 DDX54 DDX56 DDX6 DERL1 DGKZ DHODH DHX15 DHX16 DHX38 DICER1 DIMT1 DKC1 DLD DLST DMAP1 DNAJA3 DNAJB11 DNAJC10 DNAJC2 DNAJC3 DNAJC8 DNAJC9 DRG1 DRG2 DTL DTYMK DUSP1 DUT DYNC1H1 DYNC1I2 DYNC1LI1 DYNC1LI2 EBNA1BP2 ECD EDC4 EED EEF1A1 EEF1B2 EEF1G EEF2 EFNA1 EFR3B EFTUD2 EID3 EIF2A EIF2AK4 EIF2B1 EIF2B5 EIF2S1 EIF2S2 EIF3A EIF3B EIF3C EIF3D EIF3E EIF3F EIF3G EIF3H EIF3I EIF3K EIF3L EIF3M EIF4A1 EIF4E EIF4G1 EIF5A EIF5B EIF6 ELOA ELOC ELP1 ELP3 EME1 EMG1 EPN1 EPN2 EPRS1 EPS15L1 ERCC3 ERH ESD ETF1 ETFB EXOC3 EXOC4 EXOC5 EXOC6B EXOSC1 EXOSC10 EXOSC5 EZH2 FANCD2 FANCI FARSA FARSB FASN FBL FBXL20 FBXO15 FBXO2 FBXW2 FBXW4 FBXW7 FCF1 FECH FEN1 FIS1 FLOT1 FTSJ3 FZR1 GANAB GAR1 GCDH GCH1 GCK GCLC GCN1 GET3 GET4 GFM1 GINS1 GINS4 GLDC GLUD1 GLUL GMPS GNL2 GNL3 GOSR1 GPHN GPS1 GSK3B GTF2B GTF2E1 GTF2E2 GTF2H1 GTF2H2 GTF2H3 GTF3C3 GTF3C5 GTPBP4 HEATR1 HERPUD1 HGD HGS HIRA HMBS HSP90AA1 HSP90AB1 HSP90B1 HSPA4 HSPA5 HSPA8 HSPA9 HSPD1 HUWE1 HYOU1 IARS1 IFT20 IFT46 IFT57 IFT81 IFT88 IGHMBP2 IK IMP3 IMP4 INO80 INTS3 IPO4 IPO5 IPO7 IPO9 IQGAP1 ITPR1 ITSN2 KARS1 KAT5 KATNB1 KIF20A KIF4A KIN KNTC1 KPNA6 KPNB1 KRI1 KRR1 LARS1 LEO1 LIG1 LIN28A LIPC LONP1 LSM2 LSM5 LTN1 LTV1 LUC7L LUC7L3 MAD1L1 MAD2L1 MAD2L1BP MAD2L2 MAGOH MAK16 MCM2 MCM3 MCM4 MCM5 MCM6 MCM7 MDH2 MDN1 MECR MED31 MED7 METAP2 MGLL MGST3 MLST8 MMS19 MOGS MPHOSPH10 MRE11 MRPL11 MRPL12 MRPL15 MRPL2 MRPL22 MRPL23 MRPL28 MRPL3 MRPL38 MRPL43 MRPL47 MRPL49 MRPL58 MRPS21 MRPS26 MRPS7 MRPS9 MRTO4 MSH2 MSH6 MTHFD1 MTOR MTREX MUS81 MYBBP1A MYO6 MZT1 NAA10 NAA15 NAA20 NAA40 NAA50 NAPA NARS1 NAT10 NCAPD2 NCAPG NCAPH NCKAP1 NCSTN NDC80 NDEL1 NDUFA2 NDUFA6 NDUFA8 NDUFA9 NDUFS1 NDUFS2 NDUFS3 NDUFS7 NDUFS8 NDUFV1 NDUFV2 NEDD1 NEK2 NF1 NGLY1 NHP2 NIP7 NIPBL NMD3 NOC2L NOC3L NOC4L NOL10 NOL6 NOM1 NOP10 NOP14 NOP2 NOP53 NOP56 NOP58 NOSIP NPLOC4 NRBP1 NSA2 NSF NSMCE2 NSUN2 NUB1 NUDC NUDT5 NUF2 NUP107 NUP133 NUP155 NUP160 NUP188 NUP214 NUP37 NUP43 NUP62 NUP85 NUP88 NUP93 NUP98 NVL NXF1 NXT1 OGG1 OGT OLA1 ORC1 ORC2 ORC3 ORC5 OTUB1 PA2G4 PABPC1 PAF1 PAFAH1B1 PAICS PARK7 PARP1 PAXBP1 PBRM1 PCID2 PCMT1 PCNA PDCD11 PDCD6IP PDCL3 PDHB PDS5B PELO PES1 PEX19 PEX6 PFDN2 PFDN5 PFDN6 PFKL PHB1 PHB2 PHF5A PHGDH PI4KA PIGQ PIK3C3 PIKFYVE PIN1 PLAA PLRG1 PNO1 POLA1 POLD1 POLD2 POLE POLG POLH POLI POLK POLR1A POLR1B POLR1E POLR2A POLR2B POLR2C POLR2D POLR2E POLR2G POLR2H POLR2I POLR2J POLR3F POP1 PPA1 PPAN PPID PPIE PPIG PPIL1 PPIL2 PPME1 PPP1CB PPP1R2 PPP1R7 PPP2CB PPP2R1A PPP2R2A PPP2R3C PPP2R5C PPP2R5D PPP3CA PPP5C PRDX5 PRIM1 PRIM2 PRKAA1 PRKAG1 PRKCSH PRKDC PRMT5 PRPF19 PRPF3 PRPF31 PRPF4 PRPF6 PRPF8 PRUNE1 PSAT1 PSENEN PSMA1 PSMA2 PSMA3 PSMA4 PSMA5 PSMA6 PSMB1 PSMB2 PSMB3 PSMB4 PSMB6 PSMB7 PSMC1 PSMC2 PSMC3 PSMC4 PSMC5 PSMC6 PSMD1 PSMD11 PSMD12 PSMD13 PSMD14 PSMD2 PSMD3 PSMD4 PSMD6 PSMD7 PSMD9 PSME4 PTEN PTGES3 PTPA PUS1 PWP1 PWP2 PYGM RACK1 RAD21 RAD23B RAD50 RAD51 RAE1 RAN RANBP1 RANGAP1 RARS1 RBBP4 RBBP5 RBM19 RBM39 RBX1 RCL1 RER1 REV1 RFC1 RFC2 RFC3 RFC4 RFC5 RHEB RICTOR RINT1 RNF10 RNF14 RPA1 RPA2 RPF2 RPL10A RPL11 RPL13 RPL13A RPL14 RPL15 RPL17 RPL18 RPL18A RPL19 RPL21 RPL22 RPL23 RPL24 RPL28 RPL3 RPL30 RPL31 RPL32 RPL35A RPL37A RPL38 RPL4 RPL5 RPL6 RPL7 RPL8 RPLP0 RPLP1 RPLP2 RPN1 RPS10 RPS11 RPS13 RPS14 RPS16 RPS17 RPS18 RPS19 RPS20 RPS23 RPS24 RPS25 RPS27A RPS3 RPS4X RPS5 RPS6 RPS6KB1 RPS8 RPS9 RPTOR RRM1 RRM2 RRN3 RRP12 RRP9 RSL1D1 RSRC1 RTF1 RUVBL1 RUVBL2 RWDD1 SAE1 SAMM50 SAR1B SART1 SART3 SBDS SCFD1 SCYL1 SEC13 SEC22B SEC23A SEC24C SEC31A SEC61A1 SEH1L SET SF1 SF3A1 SF3A3 SF3B1 SF3B2 SF3B3 SF3B4 SF3B5 SGPL1 SGTA SHPRH SIN3A SIRT2 SKIC8 SKP1 SLC25A3 SLC25A4 SLC25A5 SLU7 SMARCA4 SMARCA5 SMARCB1 SMARCC2 SMARCD1 SMC1A SMC1B SMC2 SMC3 SMC4 SMC5 SMC6 SNAP25 SND1 SNRNP200 SNRNP27 SNRNP40 SNRPB SNRPC SNRPD1 SNRPD2 SNRPD3 SNRPE SNRPF SNW1 SOD1 SOD2 SPC25 SPTLC1 SRP68 SRP72 SRRM1 SRRT SSB SSBP1 SSRP1 STAG1 STAG2 STIP1 STK11 STOML2 STUB1 STX5 STX6 STX7 STX8 STXBP1 SUGT1 SYF2 SYVN1 TAF10 TAF13 TAF6 TARDBP TARS1 TBC1D22B TBCD TBL3 TBP TCP1 TEX10 TFIP11 THOC2 TIMELESS TIMM50 TIPIN TMEM115 TMF1 TNPO1 TOMM20 TOMM40 TOP1 TOP2A TOP2B TOP3A TPI1 TPR TPT1 TRAPPC1 TRAPPC3 TRAPPC5 TRIP13 TRRAP TSG101 TSR1 TTC27 TTC4 TTC7B TUBG1 TUBGCP2 TUBGCP3 TUBGCP4 TUBGCP5 TUBGCP6 TUFM TXNL1 U2AF2 UBA1 UBA2 UBA3 UBB UBC UBE2I UBE2N UBE2V1 UBR5 UCHL3 UCHL5 UFD1 UGGT1 UPF1 UQCRB UQCRFS1 URB1 USO1 USP14 USP39 USP48 USP5 USP7 UTP15 UTP18 UTP20 UTP3 UTP4 VAC14 VAMP7 VAMP8 VARS1 VBP1 VCP VDAC1 VDR VPS11 VPS16 VPS18 VPS25 VPS26A VPS26B VPS28 VPS29 VPS33B VPS35 VPS36 VPS39 VPS41 VPS45 VPS4B VPS53 VTA1 WARS1 WDR1 WDR18 WDR3 WDR36 WDR43 WDR46 WDR48 WRNIP1 XAB2 XPC XPNPEP3 XPO1 XPO4 XPO5 XPOT XRCC5 XRCC6 XRN2 YARS1 YARS2 YEATS4 YKT6 ZC3H15 ZFAND2A ZNG1A ZW10

Column: pone.0130743.s008.xls-Top_20-The_true_essential_proteins_in_the_top_20_of_proteins_ranked_by_LSED-XC_methods_and_XC_methods_in_Mus_musculus
Genes (1293): ABL1 ABRAXAS2 ABTB1 ACTB ACTL6A ACTN4 ACTR1A ACVR1 ADD1 ADRM1 AEBP2 AFDN AGAP2 AGO2 AHCTF1 AHI1 AHR AIFM1 AKAP8 AKT1 AKT2 AKT3 ALX4 ALYREF ANAPC1 ANAPC10 ANAPC11 ANAPC13 ANAPC2 ANAPC4 ANAPC5 ANAPC7 ANKRA2 ANP32B ANP32E ANXA5 AP2B1 APBB2 APC APEX1 APLP2 APRT AQR AR ARID1A ARID1B ARID3B ARIH2 ARNT ASCL1 ASCL3 ASH2L ATF2 ATF3 ATF4 ATF7IP ATM ATR ATRX ATXN2 ATXN3 AURKA AURKB AXIN1 AXIN2 BACH1 BAG1 BAP1 BARD1 BARX2 BAX BAZ1A BCL10 BCL11A BCL11B BCL2 BCL6 BCLAF1 BCOR BECN1 BIN1 BIRC3 BLM BMAL1 BMI1 BMPR2 BPTF BRAF BRCA1 BRCA2 BRD7 BRD8 BTBD10 BTRC BUB1 BUB1B BUB3 C1QBP CACYBP CALCOCO1 CAMK2D CAND2 CAPN2 CAPZA1 CARM1 CASP3 CASP7 CASP8 CASP9 CAV3 CAVIN1 CBL CBLB CBX1 CBX2 CBX4 CBX5 CBX7 CBX8 CCAR1 CCNA1 CCNA2 CCNB1 CCND1 CCND2 CCND3 CCNE1 CCNG1 CCNT1 CCT2 CCT4 CCT5 CD40 CDC16 CDC23 CDC27 CDC34 CDC40 CDC5L CDC6 CDC7 CDCA5 CDCA8 CDH1 CDH2 CDK4 CDK5 CDK6 CDK9 CDKN1A CDKN1B CDX1 CDX2 CDX4 CEBPA CEBPB CEBPG CEP152 CEP170 CEP43 CEP76 CERS2 CERS5 CETN2 CFL1 CFTR CHAF1A CHCHD3 CHD3 CHD4 CHD5 CHD8 CHEK1 CHEK2 CHUK CIITA CISH CITED2 CITED4 CLOCK CLP1 CNOT3 CNOT7 CNOT8 COIL COPS2 COPS3 COPS4 COPS5 COPS6 COPS7B COPS8 COTL1 CPNE1 CPSF6 CREB1 CREB3L4 CREBBP CRK CRNKL1 CRY1 CRY2 CRYAB CSE1L CSF1R CSNK1A1 CSNK1E CSNK2A1 CSNK2A2 CSNK2B CTBP1 CTBP2 CTCF CTNNB1 CTNNBIP1 CTR9 CUL3 CUL4B CUL5 CWC15 CXXC1 DAB2 DAP3 DAXX DAZAP2 DBP DCTN1 DCTN2 DDB1 DDX1 DDX17 DDX20 DDX21 DDX4 DDX41 DDX47 DDX5 DGKZ DHX15 DHX9 DIDO1 DIMT1 DLG4 DLX1 DLX2 DLX5 DMAP1 DMD DMRT2 DMRTC2 DNAJA3 DNAJB6 DNM2 DNMT1 DNMT3A DNMT3B DNMT3L DPF2 DSN1 DTL DUSP1 DUSP2 DUSP3 DUT DVL1 DYNC1H1 DYNLL1 E2F1 E2F2 E2F3 E2F4 E2F6 EBNA1BP2 ECSIT EDC4 EED EEF1A1 EEF1A2 EEF1D EFTUD2 EGFR EGLN3 EGR1 EGR2 EHMT1 EHMT2 EID1 EIF2S1 EIF3A EIF3E EIF3G EIF3K EIF3L EIF4EBP1 EIF4ENIF1 EIF5A ELAVL1 ELK1 ELL ELOA ELOB ELOC EMD EMX1 EMX2 EP300 EP400 EPAS1 EPC1 EPM2A EPS15 EPS15L1 ERBB2 ERCC3 ERCC8 ERG ESPL1 ESR1 ESRRA ESRRB ESRRG ETS2 ETV6 EWSR1 EYA1 EYA3 EZH1 EZH2 FANCC FANCD2 FANCL FAS FBL FBXO3 FBXO32 FBXO5 FBXW7 FCHO2 FEM1B FEN1 FHL2 FIZ1 FLNA FLT1 FMN1 FMR1 FOS FOXH1 FOXO1 FOXO3 FOXP1 FOXP3 FUS FXR1 FYN FZR1 G3BP1 GADD45A GADD45B GATA1 GATA3 GATA4 GATA5 GATA6 GATAD2A GATAD2B GBP2 GFI1B GHR GLI1 GLI2 GLI3 GMCL1 GMEB1 GMEB2 GMNN GNAI2 GNB1 GNL3 GNL3L GPBP1 GPS1 GPS2 GRAP2 GRIN1 GRIN2B GRK2 GSC GSK3B GTF2A1 GTF2A1L GTF2B GTF2E1 GTF2E2 GTF2H1 GTF2H2 GTF2I GTF3C1 GTF3C6 GTPBP4 H1-1 H1-2 H1-4 H1-5 H2AC20 H2AC21 H2AC25 H2AX H2BC21 H3-3A HADHA HAND1 HAND2 HAUS1 HAUS4 HCFC1 HDAC1 HDAC10 HDAC2 HDAC3 HDAC5 HDAC6 HDAC7 HDAC9 HELLS HELZ HES1 HES6 HESX1 HHEX HIF1A HIPK2 HIRA HLF HMGA2 HMGB2 HNF1A HNF1B HNF4A HNF4G HNRNPA0 HNRNPA1 HNRNPA2B1 HNRNPAB HNRNPC HNRNPD HNRNPF HNRNPH1 HNRNPH2 HNRNPK HNRNPL HNRNPM HNRNPU HNRNPUL1 HNRNPUL2 HOMER2 HOPX HOXA1 HOXA10 HOXA11 HOXA13 HOXA2 HOXA6 HOXA9 HOXB13 HOXB8 HOXC12 HOXC4 HOXC5 HOXD10 HOXD12 HOXD13 HOXD3 HOXD4 HOXD9 HP1BP3 HSF1 HSPA1B HSPA2 HSPA4 HSPA5 HSPA8 HSPA9 HSPB1 HSPH1 HTT HUWE1 IARS1 ID1 ID2 ID3 IFRD1 IGF2BP1 IGHMBP2 IK IKBKB IKBKG IKZF1 IKZF3 ILF2 ILF3 IMPDH2 INCENP INVS IPO9 IQCB1 IQGAP1 IRAK1 IRF1 IRF4 IRF5 IRF7 IRF8 IRF9 IRS1 ISL1 ISL2 ITCH ITPR1 ITSN1 IVNS1ABP JADE1 JAK1 JAK2 JARID2 JDP2 JUN JUNB KAT2A KAT2B KAT5 KAT6A KAT8 KDM2B KEAP1 KIF4A KIT KLF10 KLF4 KLF5 KMT2A KMT2C KMT5B KMT5C KNL1 KPNA1 KPNA3 KPNA4 KPNA6 KPNB1 KRT8 L3MBTL2 LAS1L LBR LCK LDB1 LDB2 LEF1 LEO1 LGALS3 LHX2 LHX4 LHX9 LIG3 LIG4 LIMK1 LIN54 LIN7C LMNA LMNB1 LMO1 LMO2 LMO4 LMX1A LMX1B LPXN LUC7L LUC7L2 LUC7L3 LYN MAD1L1 MAD2L1 MAD2L2 MAEL MAFB MAFG MAFK MALT1 MAML1 MAP2K1 MAP2K4 MAP2K7 MAP3K2 MAP3K7 MAPK1 MAPK10 MAPK14 MAPK3 MAPK6 MAPK8 MAPK9 MAPKAPK2 MAPT MARCKS MARK2 MATR3 MAX MBD2 MBD3 MBIP MBTD1 MCL1 MCM10 MCM2 MCM3 MCM5 MCM6 MCM7 MDC1 MDFI MDM2 MDM4 MECP2 MED1 MED14 MED15 MED16 MED17 MED21 MED24 MED31 MEF2A MEF2C MEIS1 MEIS2 MEN1 MEOX1 MEOX2 MGA MIS12 MITF MIXL1 MKI67 MKS1 MLLT10 MLLT3 MLXIPL MMS19 MNT MORC3 MORF4L1 MRE11 MSH2 MSH6 MSX1 MSX2 MTA1 MTA2 MTDH MTF1 MTF2 MUS81 MUTYH MXD1 MXI1 MYB MYBBP1A MYBL2 MYC MYCN MYOCD MYOD1 MYOG MYSM1 MZF1 NAB2 NACA NACC1 NANOG NAP1L1 NAP1L2 NBN NBR1 NCK1 NCOA1 NCOA2 NCOA3 NCOA6 NCOR1 NCOR2 NDC80 NDEL1 NDN NDUFA13 NEDD4L NEDD8 NEK2 NEK9 NEUROD1 NEUROG1 NEUROG2 NF2 NFATC1 NFATC2IP NFE2 NFE2L2 NFKB1 NFKB2 NFKBIA NFKBIB NFKBIZ NFYA NGFR NGLY1 NHERF1 NIFK NIPBL NKRF NKX2-1 NKX2-2 NKX2-5 NKX3-2 NKX6-2 NONO NOP14 NOP2 NOS2 NOTCH1 NOTCH4 NPHP1 NPHP4 NPLOC4 NPM1 NPM3 NR0B1 NR0B2 NR1H3 NR1H4 NR1I2 NR1I3 NR2F6 NR3C1 NR3C2 NR4A1 NR4A3 NR5A1 NR5A2 NR6A1 NRIP1 NRIP2 NSD1 NSD2 NSL1 NSUN2 NUB1 NUCLEOLIN NUF2 NUMA1 NUP107 NUP133 NUP155 NUP160 NUP188 NUP214 NUP50 NUP62 NUP85 NUP88 NUP93 NUP98 NUPR1 NXF1 NXF2 NXT1 NXT2 OAS3 OASL OGT OLIG1 OLIG2 OTX2 PABPC1 PABPC4 PAF1 PARD6A PARK7 PARP1 PARP2 PATJ PATZ1 PAWR PAX3 PAX5 PAX6 PBRM1 PBX1 PBX2 PBX3 PBX4 PCBD1 PCBP1 PCBP2 PCGF1 PCGF2 PCGF5 PCGF6 PCNA PDCD6 PDGFRB PDS5A PDS5B PDX1 PER1 PER3 PFN1 PGR PHB2 PHC1 PHC2 PHF12 PHF2 PHF20 PIAS1 PIAS2 PIAS3 PIAS4 PIN1 PITX1 PITX2 PKM PKNOX1 PKNOX2 PLAGL2 PLCB1 PLEKHO1 PLK1 PLK4 PLRG1 PML POGZ POLD1 POLD3 POLH POLI POLK POLR1A POLR1B POLR1E POLR2A POLR2B POLR2C POLR2H POLR2I POLR3F POU2F1 POU3F3 POU4F2 POU5F1 POU6F1 PPARA PPARD PPARG PPARGC1A PPARGC1B PPIE PPIL1 PPP1CA PPP1CB PPP1CC PPP1R10 PPP2CA PPP2CB PPP2R5A PPP3CA PPP5C PRDM16 PRDX1 PRKAA1 PRKACB PRKCZ PRKDC PRMT1 PRMT5 PROP1 PRP4K PRPF19 PRPF6 PRPF8 PSMA2 PSMB5 PSMC1 PSMC3 PSMC4 PSMC5 PSMD10 PSME3 PTBP1 PTEN PTGES3 PTK2 PTPN11 PTPN6 PURA PWP1 PYGO1 RAC1 RAC2 RACK1 RAD18 RAD21 RAD23B RAD50 RAD51 RAE1 RAF1 RAG1 RAI14 RAN RANBP2 RANGAP1 RARA RARB RARG RARS1 RASSF1 RAVER1 RB1 RBBP4 RBBP7 RBL1 RBL2 RBM14 RBM39 RBMX RCOR2 RECQL4 REL RELA RELB RERE REST REV1 RFC1 RFC4 RFC5 RFPL4A RFX4 RFXANK RHEB RIF1 RING1 RIPK1 RMI1 RNF11 RNF111 RNF14 RNF2 RNF7 RORB RORC RPA1 RPA2 RPA3 RPL10 RPL23 RPL3 RPL4 RPL5 RPL6 RPLP0 RPS10 RPS14 RPS24 RPS25 RPS27 RPS3 RPS3A RPS6KA3 RPS6KA5 RPS6KB1 RPS7 RPS9 RPSA RRN3 RRP12 RRP1B RRP9 RSL1D1 RSRC1 RTN4 RUNX1 RUNX1T1 RUNX2 RUVBL1 RUVBL2 RXRA RXRB RXRG RYBP SAE1 SALL1 SALL3 SALL4 SAP130 SAP30 SATB2 SCAND1 SCMH1 SEC13 SENP2 SERBP1 SERTAD1 SERTAD2 SET SETDB1 SETX SF1 SF3A1 SF3A2 SF3A3 SF3B1 SF3B2 SF3B3 SFN SFPQ SGF29 SGO2 SH2B1 SH3KBP1 SHOC2 SHPRH SIAH1 SIAH2 SIN3A SIN3B SIRT1 SIX1 SIX3 SIX6 SKI SKIC8 SKIL SKP2 SLF1 SMAD1 SMAD2 SMAD3 SMAD4 SMAD5 SMAD6 SMAD7 SMAD9 SMARCA1 SMARCA2 SMARCA4 SMARCAD1 SMARCB1 SMARCC1 SMARCC2 SMARCD1 SMARCD3 SMARCE1 SMC1A SMC3 SMC6 SMCHD1 SMN1 SMURF1 SMYD1 SNAI1 SND1 SNRNP200 SNRPB SNRPC SNRPD1 SNRPD2 SNRPD3 SNRPG SNW1 SOCS1 SOCS7 SOD1 SORBS3 SOX10 SOX15 SOX2 SOX6 SOX8 SOX9 SP1 SP2 SP3 SP7 SPC24 SPC25 SPI1 SPOP SQSTM1 SREBF1 SRF SRP68 SRP72 SRRM1 SRY SS18L1 SSB SSBP2 SSBP3 SSRP1 STAG1 STAG2 STAM2 STAT1 STAT2 STAT3 STAT5A STAT5B STIP1 STK38 STRAP STUB1 SUB1 SUDS3 SUFU SUMO1 SUMO2 SUMO3 SUPT16H SUPT5H SUPT6H SUZ12 SYCP2 SYK SYN1 SYNCRIP TAF10 TAF13 TAF15 TAF1A TAF1B TAF1C TAL1 TARDBP TBL1X TBL1XR1 TBP TBX1 TBX21 TBX5 TBX6 TCERG1 TCF12 TCF21 TCF3 TCF4 TCF7L1 TCF7L2 TCP1 TDG TEAD1 TERF2 TET1 TET2 TFDP1 TFDP2 TFIP11 TGFB1I1 TGFBR1 TGIF1 THRA THRAP3 THRB TIAL1 TIMELESS TIPIN TLE1 TLE4 TLE5 TLR4 TLX1 TLX3 TMF1 TMPO TMSB4X TNFAIP3 TNFRSF1A TNPO1 TOLLIP TOP1 TOP2A TOP2B TOP3A TOPBP1 TOX3 TP53 TP53BP1 TPR TPT1 TPX2 TRAF2 TRAF4 TRAF6 TRIM24 TRIM25 TRIM27 TRIM28 TRIM33 TRIM35 TRIM63 TRIM69 TRIP4 TRPS1 TRRAP TSC22D3 TSG101 TSR1 TUBA1A TUBA1B TUBB TUBGCP2 TUBGCP3 UBA2 UBC UBE2A UBE2C UBE2E1 UBE2E3 UBE2I UBE2N UBE3A UBE4B UBP1 UBQLN1 UBR5 UBTF UCHL1 UFD1 UHMK1 UHRF1 UIMC1 UPF1 USF1 USP2 USP7 USP8 UTF1 VAX2 VCP VDR VEZF1 VHL WAPL WDR18 WDR33 WDR5 WDTC1 WIZ WWP1 WWP2 WWTR1 XAB2 XIAP XPC XPO1 XPO4 XRCC1 XRCC5 XRCC6 YAP1 YBX1 YBX2 YWHAB YY1 ZAP70 ZBTB11 ZBTB16 ZBTB2 ZBTB3 ZBTB33 ZBTB9 ZC3HAV1 ZCCHC8 ZEB1 ZEB2 ZFP42 ZFPM1 ZFR ZIC2 ZMYM2 ZNF106 ZNF219 ZNF292 ZWINT

Column: pone.0130743.s008.xls-Top_20-Unnamed_1
Genes (1295): ABL1 ABRAXAS2 ABTB1 ACIN1 ACTB ACTL6A ACTN4 ADD1 ADRM1 AEBP2 AFDN AGAP2 AGO2 AHCTF1 AIFM1 AKAP8 AKT1 ALX4 ALYREF ANAPC1 ANAPC10 ANAPC11 ANAPC13 ANAPC2 ANAPC4 ANAPC5 ANAPC7 ANKRA2 ANP32B ANP32E ANXA5 APBB2 APC APEX1 APLP2 AQR AR ARID1A ARID1B ARID3B ARNT ASCL1 ASCL3 ASH2L ATF2 ATF3 ATF4 ATF7IP ATM ATR ATRX ATXN2 ATXN3 AURKA AURKB AXIN1 AXIN2 BACH1 BAG1 BAP1 BARX2 BAX BAZ1A BCL10 BCL11A BCL11B BCL2 BCL6 BCLAF1 BCOR BEX1 BIN1 BIRC3 BMAL1 BMI1 BOP1 BPTF BRAF BRCA1 BRCA2 BRD7 BRD8 BTBD10 BTRC BUB1 BUB1B C1QBP CACYBP CAD CALCOCO1 CAMK2D CAND2 CARM1 CASP3 CASP7 CASP8 CASP9 CAVIN1 CBL CBLB CBX1 CBX2 CBX4 CBX5 CBX7 CBX8 CCAR1 CCNA1 CCNA2 CCNB1 CCND1 CCND2 CCND3 CCNE1 CCNG1 CCNT1 CCT2 CCT4 CCT5 CD2AP CDC16 CDC23 CDC27 CDC34 CDC40 CDC5L CDC6 CDC7 CDCA5 CDCA8 CDK4 CDK5 CDK6 CDK9 CDKN1A CDKN1B CDX1 CDX2 CDX4 CEBPA CEBPB CEBPZ CEP152 CEP290 CEP43 CERS2 CERS5 CFL1 CHAF1A CHCHD3 CHD3 CHD4 CHD5 CHD7 CHD8 CHEK2 CHRAC1 CHUK CIITA CITED2 CITED4 CLK3 CLOCK CLP1 CNOT3 COIL COPS2 COPS3 COPS4 COPS5 COPS6 COPS7B COPS8 CPNE1 CPSF1 CPSF2 CPSF6 CREB1 CREB3L4 CREBBP CRNKL1 CRX CRY1 CRY2 CRYAB CSE1L CSNK1A1 CSNK1E CSNK2A1 CSNK2A2 CSNK2B CTBP1 CTBP2 CTCF CTNNB1 CTNND1 CTR9 CUL3 CUL4B CUL5 CWC15 CXXC1 DAP3 DAXX DAZAP2 DBP DDB1 DDX1 DDX17 DDX19A DDX20 DDX21 DDX27 DDX41 DDX47 DDX5 DDX51 DDX56 DGKZ DHX15 DHX36 DHX9 DIDO1 DIMT1 DLG1 DLX1 DLX2 DLX5 DMAP1 DMD DMRT2 DMRTC2 DNAJB6 DNM2 DNMT1 DNMT3A DNMT3B DNMT3L DPF2 DPY30 DRG1 DSN1 DTL DUSP1 DUSP2 DUSP3 DUT DVL2 DYNLL1 E2F1 E2F2 E2F3 E2F4 E2F6 EAF2 EBF4 EBNA1BP2 ECSIT EDC4 EED EEF1A1 EEF1A2 EEF1D EFTUD2 EGFR EGLN3 EGR1 EGR2 EHMT1 EHMT2 EID1 EIF2S1 EIF3A EIF3E EIF3G EIF3K EIF3L EIF4EBP1 EIF4ENIF1 EIF5A EIF6 ELAVL1 ELK1 ELL ELOB ELOC EMD EMX1 EMX2 EP300 EP400 EPAS1 EPC1 EPS15L1 ERBB2 ERCC3 ERCC8 ERG ESR1 ESRRA ESRRB ESRRG ETS2 ETV6 EWSR1 EYA1 EYA3 EZH1 EZH2 FANCA FANCD2 FANCG FAS FBXO3 FBXO32 FBXO5 FBXW7 FEM1B FEN1 FGF2 FGFR2 FHL2 FIZ1 FLNA FLT1 FMN1 FMR1 FOS FOXH1 FOXO1 FOXO3 FOXP1 FOXP3 FOXP4 FRG1 FTSJ3 FUS FXR1 FYN FZR1 G3BP1 GADD45A GADD45B GATA1 GATA3 GATA4 GATA5 GATA6 GATAD2A GATAD2B GBP2 GFI1B GHR GINS1 GINS4 GLI1 GLI2 GLI3 GMEB1 GMEB2 GMNN GNAI1 GNAI2 GNAQ GNL3 GNL3L GPBP1 GPS1 GRAP2 GRB2 GRM1 GSC GSK3B GTF2A1 GTF2A1L GTF2B GTF2E1 GTF2E2 GTF2H1 GTF2I GTF3C1 GTF3C6 GTPBP4 H1-1 H1-2 H1-4 H1-5 H2AC20 H2AC21 H2AC25 H2AX H2BC21 H3-3A HADHA HAND1 HAND2 HAUS2 HAUS7 HCFC1 HCK HDAC1 HDAC10 HDAC2 HDAC3 HDAC5 HDAC6 HDAC7 HDAC9 HELLS HELT HELZ HES1 HES6 HHEX HIF1A HIPK2 HIRA HLF HMGA2 HMGB2 HNF1A HNF1B HNF4A HNF4G HNRNPA0 HNRNPA1 HNRNPA2B1 HNRNPAB HNRNPC HNRNPD HNRNPF HNRNPH1 HNRNPH2 HNRNPK HNRNPL HNRNPLL HNRNPM HNRNPU HNRNPUL1 HNRNPUL2 HOXA1 HOXA10 HOXA11 HOXA13 HOXA2 HOXA6 HOXA9 HOXB13 HOXB8 HOXC12 HOXC4 HOXC5 HOXD10 HOXD12 HOXD13 HOXD3 HOXD4 HOXD9 HP1BP3 HSF1 HSPA1B HSPA2 HSPA4 HSPA5 HSPA8 HSPA9 HSPB1 HSPH1 HTT HUWE1 IARS1 ID1 ID2 ID3 IFRD1 IGF2BP1 IGHMBP2 IK IKBKB IKBKG IKZF1 IKZF3 ILF2 ILF3 IMP4 INCENP INSR INTS1 INTS3 INVS IPO9 IQGAP1 IRAK1 IRF1 IRF4 IRF5 IRF7 IRF8 IRF9 IRS1 ISG20L2 ISL2 ITCH ITPR1 IVNS1ABP JADE1 JAK1 JAK2 JARID2 JDP2 JUN JUNB KAT2A KAT2B KAT5 KAT6A KAT8 KDM2B KEAP1 KHDRBS1 KIF20B KIF23 KIF4A KIT KLF10 KLF4 KLF5 KMT2A KMT2C KMT5B KMT5C KNL1 KPNA1 KPNA3 KPNA4 KPNA6 KPNB1 KRT14 KRT8 L3MBTL2 LAS1L LBR LDB1 LDB2 LEF1 LEO1 LGALS3 LHX2 LHX4 LHX9 LIG3 LIN54 LMNA LMNB1 LMO1 LMO2 LMO4 LMX1A LMX1B LPXN LRP1 LUC7L LUC7L2 LUC7L3 LYN MAD1L1 MAD2L1 MAD2L2 MAEL MAFB MAFG MAFK MAK16 MALT1 MAML1 MAP2K1 MAP2K2 MAP2K4 MAP2K7 MAP3K2 MAP3K7 MAPK1 MAPK10 MAPK14 MAPK3 MAPK6 MAPK8 MAPK9 MAPKAPK2 MAPT MARCKS MARK2 MATR3 MAX MBD2 MBD3 MBIP MBP MBTD1 MCL1 MCM10 MCM2 MCM3 MCM5 MCM6 MCM7 MDC1 MDFI MDM2 MDM4 MECP2 MED1 MED14 MED15 MED16 MED17 MED21 MED31 MEF2C MEIG1 MEIS1 MEIS2 MEN1 MEOX1 MEOX2 MGA MIS12 MITF MIXL1 MKI67 MLLT10 MLLT3 MLXIPL MMS19 MNT MORC3 MORF4L1 MRE11 MSH2 MSH6 MSX1 MSX2 MTA1 MTA2 MTDH MTF1 MTF2 MXD1 MXI1 MYB MYBBP1A MYBL2 MYC MYCN MYH9 MYOCD MYOD1 MYOG MYSM1 NAB2 NACA NACC1 NANOG NAP1L1 NAP1L2 NBN NCK1 NCOA1 NCOA2 NCOA3 NCOA6 NCOR1 NCOR2 NDC80 NDN NDUFA13 NEDD4 NEDD4L NEK2 NEK9 NEUROD1 NEUROG1 NEUROG2 NF1 NF2 NFATC1 NFATC2IP NFE2 NFE2L2 NFKB1 NFKB2 NFKBIA NFKBIB NFKBIZ NFYA NGFR NGLY1 NIFK NIPBL NKRF NKX2-1 NKX2-2 NKX2-5 NKX3-2 NKX6-2 NOC4L NOL10 NOL6 NONO NOP14 NOP2 NOS2 NOTCH1 NOTCH4 NPLOC4 NPM1 NPM3 NR0B1 NR0B2 NR1D1 NR1D2 NR1H3 NR1H4 NR1I2 NR1I3 NR2F6 NR3C1 NR3C2 NR4A1 NR4A3 NR5A1 NR5A2 NR6A1 NRIP1 NRIP2 NSD1 NSD2 NSL1 NSUN2 NUB1 NUCLEOLIN NUF2 NUMA1 NUMB NUP107 NUP133 NUP155 NUP160 NUP188 NUP214 NUP50 NUP62 NUP85 NUP88 NUP93 NUP98 NUPR1 NVL NXF1 NXF2 NXT1 OAS3 OASL OGT OLIG1 OLIG2 OMP OTX2 PABPC1 PABPC4 PAF1 PAFAH1B1 PAK1 PARD6A PARK7 PARP1 PATZ1 PAWR PAX3 PAX5 PAX6 PBRM1 PBX1 PBX2 PBX3 PBX4 PCBD1 PCBP1 PCBP2 PCGF1 PCGF2 PCGF5 PCGF6 PCM1 PCNA PDCD6 PDGFRB PDS5A PDS5B PDX1 PER1 PER3 PFN1 PGR PHB2 PHC1 PHC2 PHF12 PHF2 PHF20 PIAS1 PIAS2 PIAS3 PIAS4 PID1 PIK3R1 PIN1 PITX1 PITX2 PKM PKNOX1 PKNOX2 PLAGL2 PLCB1 PLCB3 PLCG1 PLEKHO1 PLK1 PLK4 PLRG1 PML POGZ POLD1 POLE3 POLH POLI POLK POLR1A POLR1B POLR1E POLR2A POLR2B POLR2C POLR2H POLR2I POLR3F POU2F1 POU3F3 POU4F2 POU5F1 POU6F1 PPARA PPARD PPARG PPARGC1A PPARGC1B PPIE PPIL1 PPP1CA PPP1CB PPP1CC PPP1R10 PPP2CA PPP2CB PPP2R5A PPP3CA PPP5C PRC1 PRDM16 PRDX1 PRKAA1 PRKACA PRKACB PRKCA PRKCB PRKCD PRKCZ PRKDC PRMT1 PRMT5 PRNP PROP1 PRP4K PRPF19 PRPF6 PRPF8 PSMA2 PSMB5 PSMC1 PSMC3 PSMC4 PSMC5 PSMD10 PSME3 PSPC1 PTEN PTGES3 PTK2 PTK2B PTPN11 PTPN6 PURA PWP1 PWP2 PYGO1 RAC2 RACGAP1 RACK1 RAD18 RAD21 RAD23B RAD50 RAD51 RAE1 RAF1 RAG1 RAI14 RAN RANBP2 RANGAP1 RARA RARG RARS1 RASSF1 RAVER1 RB1 RBBP4 RBBP7 RBL1 RBL2 RBM14 RBM19 RBM28 RBM39 RBM5 RBM8A RBMX RCOR2 RECQL4 REL RELA RELB REST REV1 RFC1 RFC4 RFC5 RFX4 RFXANK RGS7BP RHEB RHOA RIF1 RING1 RMI1 RNF11 RNF111 RNF14 RNF2 RNF7 ROCK2 RORB RORC RPA1 RPA2 RPA3 RPL10 RPL23 RPL3 RPL4 RPL5 RPL6 RPLP0 RPN2 RPS10 RPS14 RPS24 RPS25 RPS27 RPS3 RPS3A RPS6KA3 RPS6KA5 RPS6KB1 RPS7 RPS9 RPSA RRN3 RRP12 RRP1B RRP9 RSL1D1 RSRC1 RTN4 RUNX1 RUNX1T1 RUNX2 RUVBL1 RUVBL2 RXRA RXRB RXRG RYBP SAE1 SALL1 SALL3 SALL4 SAP130 SAP30 SATB2 SCAND1 SCMH1 SEC13 SENP2 SENP3 SERBP1 SERTAD1 SERTAD2 SET SETDB1 SETX SF1 SF3A1 SF3A2 SF3A3 SF3B1 SF3B2 SF3B3 SFN SFPQ SGF29 SGO2 SHC1 SHH SHOC2 SHPRH SIAH2 SIN3A SIN3B SIRT1 SIX1 SIX3 SIX6 SKI SKIC8 SKIL SKP2 SLF1 SLTM SMAD1 SMAD2 SMAD3 SMAD4 SMAD5 SMAD6 SMAD7 SMAD9 SMARCA1 SMARCA2 SMARCA4 SMARCB1 SMARCC1 SMARCC2 SMARCD1 SMARCD3 SMARCE1 SMC1A SMC3 SMCHD1 SMN1 SMURF1 SMYD1 SNAI1 SNCA SND1 SNRNP200 SNRPB SNRPC SNRPD1 SNRPD2 SNRPD3 SNRPG SNW1 SOCS1 SOCS7 SOD1 SORBS1 SORBS3 SOX10 SOX15 SOX2 SOX6 SOX8 SOX9 SP1 SP2 SP3 SP7 SPAG16 SPAG5 SPC24 SPC25 SPI1 SQSTM1 SRC SREBF1 SRF SRP68 SRP72 SRRM1 SRY SSB SSBP2 SSBP3 SSRP1 STAG1 STAG2 STAM2 STAT1 STAT2 STAT3 STAT5A STAT5B STIP1 STK38 STRAP STUB1 SUB1 SUDS3 SUFU SUMO1 SUMO2 SUMO3 SUPT16H SUPT5H SUPT6H SUZ12 SYCE2 SYCP1 SYMPK SYN1 SYNCRIP TAF1 TAF13 TAF15 TAF1A TAF1B TAF1C TAL1 TARDBP TBL1X TBL1XR1 TBL3 TBP TBX1 TBX21 TBX5 TBX6 TCEA1 TCERG1 TCF12 TCF21 TCF3 TCF4 TCF7L1 TCF7L2 TCP1 TEAD1 TENT2 TET1 TET2 TEX10 TFDP1 TFDP2 TFIP11 TGFB1 TGFB1I1 TGIF1 THRA THRAP3 THRB TIAL1 TIMELESS TIPIN TLE1 TLE4 TLE5 TLX1 TLX3 TMF1 TMPO TMSB4X TNFAIP3 TNFRSF1A TNPO1 TOLLIP TOP1 TOP2A TOP2B TOP3A TOPBP1 TOX3 TP53 TP53BP1 TPR TPT1 TPX2 TRAF4 TRAF6 TRIM24 TRIM25 TRIM27 TRIM28 TRIM33 TRIM35 TRIM63 TRIM69 TRIP4 TRPS1 TRRAP TSC22D3 TSG101 TSR1 TUBB TUBG1 TUBGCP2 TXN TXNIP UBA2 UBC UBE2C UBE2I UBE2N UBE3A UBE4B UBP1 UBQLN1 UBR5 UBTF UFD1 UHMK1 UHRF1 UIMC1 UPF1 USF1 USP2 USP7 USP8 UTF1 VAX2 VCP VDR VEZF1 VHL WAPL WDR18 WDR3 WDR33 WDR5 WDTC1 WIZ WWP1 WWP2 WWTR1 XAB2 XIAP XPO1 XPO4 XRCC1 XRCC5 XRCC6 YAP1 YBX1 YBX2 YWHAB YWHAZ YY1 ZBTB11 ZBTB16 ZBTB2 ZBTB3 ZBTB33 ZBTB9 ZC3H15 ZC3HAV1 ZCCHC8 ZEB2 ZFP42 ZFPM1 ZFR ZMYM2 ZNF106 ZNF219 ZNF292 ZWINT
